Paper: PMC10296730
Gene lists read by software from the paper's tables and supplementary files (Rummagene). Names were converted to human gene symbols, whatever the organism studied; row order is not kept.

Column: cancers-15-03162.pdf-0-Target
Genes (7): CEACAM5, ERBB2, ERBB3, MET, PTK7, SLC34A2, TACSTD2
